Source: Rummagene, which extracts columns of genes from supplementary tables. Genes are given as human symbols even where the study used another organism, and not in the table's order.

Genes (6): MUCL1 POLR3D GPKOW PNMT PTH SULF2
Column: atm-11-02-85.nxml--ID
Caption: ****  Some down-regulated proteins in BML/BNMLPTRH1HMGCS2MUCL1PNMTSULF2PRRC2CYTHDC1GPKOWPOLR3DAGPAT3

Paper: PMC9929763
